Source: Rummagene, which extracts columns of genes from supplementary tables. Genes are given as human symbols even where the study used another organism, and not in the table's order.

Genes (8): NOBOX NR5A1 FMR1 FIGLA FOXL2 DIAPH2 POF1B BMP15
Column: MR-16-30162.nxml--Type; MR-16-30162.nxml--Gen
Caption: dual actions on FSH secretion by the pituitary and gametogenesis in the gonads [23] (**Table I**)  Genetically determined premature ovarian failureFMR1DIAPH2POF1BFOXL2BMP15NOBOXFIGLANR5A1

Paper: PMC5509972
